Paper: PMC10213871 (part 2 of 2)
Gene lists read by software from the paper's tables and supplementary files (Rummagene). Names were converted to human gene symbols, whatever the organism studied; row order is not kept.

Column: mmc5.xlsx-Table_S4-Unnamed_6
Genes (297): ABI3, ACTB, ACTR3, ADA2, ADAM28, ADGRE2, ADISSP, AHNAK, AHR, AIF1, ALOX5, ANXA1, ANXA2, ANXA5, AOAH, AP1S2, APOBR, AREG, ARPC1B, ARPC2, ARPC3, ARRB2, ASAP1, ATG3, B3GNT5, BASP1, BATF3, BID, BIRC3, C1orf162, C1orf54, CALHM6, CAP1, CAPG, CASP1, CCDC88A, CCL3L1, CD1C, CD1D, CD1E, CD207, CD300A, CD302, CD33, CD74, CD83, CD86, CDK2AP1, CEBPD, CELF2, CFP, CHMP1B, CIITA, CIMAP1B, CKLF, CLEC10A, CLEC4A, CLEC4F, CLEC7A, CLEC9A, CLIC2, CNDP2, CNPY3, COTL1, COXFA4L3, CPNE3, CPVL, CSF1R, CSF2RA, CST3, CTSH, CTSS, CTSZ, CXCL16, CYBA, CYBB, CYP2S1, CYRIB, DAPP1, DCX, DHRS9, DOCK10, DOCK8, DSE, EBI3, EFHD2, ELMO1, EMILIN2, ENTPD1, ETS2, ETV6, EVI2B, F13A1, FCER1A, FCER1G, FCGR2A, FCGR2B, FES, FGD2, FGD4, FGL2, FGR, FKBP5, FLT3, FNIP2, FXYD5, GABARAP, GDI2, GLIPR1, GNAI2, GPAT3, GPR183, GRN, GSN, HACD4, HAVCR2, HCK, HCLS1, HDAC9, HERPUD1, HLA-DMA, HLA-DMB, HLA-DOA, HLA-DPA1, HLA-DPB1, HLA-DQA1, HLA-DQA2, HLA-DQB1, HLA-DQB2, HLA-DRA, HLA-DRB1, HLA-DRB5, HPS5, HSPA1A, HSPA1B, IDO1, IER5, IFI30, IFNGR1, IGFLR1, IGSF6, IL13RA1, IL18, IL1B, IL1R2, INSIG1, IRF5, IRF8, ITGA4, ITGAX, ITGB2, JAK2, JAML, KCNK6, KCTD12, KLF4, LAMP3, LCP1, LGALS1, LGALS2, LGALS3, LGALS9, LILRB3, LRRC25, LSP1, LST1, LY86, LYZ, MACROH2A1, MAN2B1, MAP3K8, MAT2A, MCTP1, MEF2C, METRNL, MFSD1, MGAT1, MICAL1, MNDA, MPEG1, MRC1, MS4A6A, MYCL, MYD88, NAAA, NAGA, NAGK, NAIP, NAP1L1, NCF2, NLRP3, NME2, NOPCHAP1, NPC2, NR4A3, NRARP, NUDT16, OGFRL1, OTULINL, P2RY13, P2RY14, P2RY6, PABPC1, PAK1, PAPSS2, PARVG, PEA15, PHACTR1, PICALM, PID1, PKM, PLAUR, PLCB2, PLD4, PLEK, PLEKHO1, PLSCR1, PLXDC2, PMAIP1, POU2F2, PPA1, PPT1, PRKCD, PSAP, PSME2, PSTPIP2, PTPRE, PYCARD, RAB31, RAB32, RASSF4, RBM47, RBPJ, REL, RGS1, RGS10, RGS2, RHOG, RILPL2, RIN3, RNASE6, RNASET2, RNF130, RNF144B, RNH1, RTN1, S100A10, S100A11, S100B, SAMHD1, SAT1, SCIMP, SERPINB1, SERPINB9, SGK1, SH3BGRL3, SHTN1, SIGLEC10, SLAMF8, SLC31A2, SLC8A1, SMAP2, SNX10, SNX3, SPECC1, SPI1, SPINT2, SRGAP2, SRGN, STK17B, STX11, SULF2, SYNGR2, TAMALIN, TBXAS1, TGFBI, THEMIS2, TIPE2, TLR2, TMSB10, TMSB4X, TNFAIP2, TNFSF13B, TPP1, TSPAN33, TYMP, TYROBP, UVRAG, VASH1, VIM, VSIG4, VSIR, WARS1, WAS, WDFY4, ZNF385A, ZYX

Column: mmc5.xlsx-Table_S4-Unnamed_7
Genes (297): ABCA1, ABCC5, ACP5, ADA2, ADAP2, ADGRE2, AIF1, ANXA5, APOE, ARL4C, ARPC1B, ARPC5, ARRB2, ASAH1, ATP6V0C, ATP6V1B2, AXL, BASP1, BLVRA, BLVRB, BRI3, C1QA, C1QB, C1QC, C1orf162, C1orf54, C2, C3AR1, C5AR1, CALHM6, CASP1, CCL18, CCL24, CCL3, CCL3L1, CCL4L2, CCR1, CD14, CD163, CD163L1, CD209, CD300A, CD302, CD33, CD4, CD5L, CD63, CD68, CD74, CD83, CD84, CD86, CEBPD, CETP, CFD, CFP, CHMP1B, CLEC10A, CLEC7A, CMKLR1, CORO1B, COXFA4L3, CPM, CPVL, CR1, CREG1, CSF1R, CST3, CSTB, CTSA, CTSB, CTSC, CTSD, CTSH, CTSL, CTSS, CTSZ, CXCL12, CXCL16, CXCL2, CXCL3, CXCL8, CYBA, CYBB, CYFIP1, DAB2, DAPK1, DMXL2, EBI3, EGR2, EMILIN2, ENPP2, EPB41L2, EPB41L3, F13A1, FABP3, FABP5, FCER1G, FCGR2A, FCGR3A, FCGRT, FCHO2, FGD2, FGL2, FMNL2, FOLR2, FPR3, FRMD4A, FRMD4B, FTH1, FTL, FUCA1, FYB1, GAA, GFRA2, GNPDA1, GNS, GPNMB, GPR137B, GPR34, GRB2, GRN, HBEGF, HCK, HCLS1, HEXA, HLA-DMA, HLA-DMB, HLA-DPA1, HLA-DPB1, HLA-DQA1, HLA-DQA2, HLA-DQB1, HLA-DRA, HLA-DRB1, HLA-DRB5, HMOX1, ICAM1, IER3, IFI27, IFI30, IFNGR1, IGSF6, IL10RA, IL18, IL18BP, IL1B, IL1RN, ITGAX, ITLN1, ITM2B, ITSN1, JDP2, KCNMA1, KCTD12, KLF4, LAIR1, LAP3, LAPTM5, LCP2, LGALS3, LGALS9, LGMN, LILRB1, LILRB2, LILRB4, LILRB5, LIPA, LRP1, LRRC25, LST1, LY86, LY96, MAF, MAFB, MAN2B1, MARCKS, MARCO, MCOLN1, ME1, MERTK, MFSD1, MGAT1, MGLL, MMP19, MPEG1, MPP1, MRC1, MS4A4A, MS4A6A, MS4A7, MSR1, MYO9B, NABP1, NAGK, NAIP, NAMPT, NCF2, NCKAP1L, NINJ1, NLRP3, NPC2, NPL, NR1H3, NRP1, OTUD1, P2RY13, PDK4, PFKFB3, PHACTR1, PILRA, PLA2G7, PLAUR, PLD3, PLEK, PLIN2, PLTP, PPT1, PRNP, PSAP, PTAFR, PYCARD, QKI, RAB20, RAB31, RAB32, RAP2B, RASGEF1B, RASSF4, RBM47, RGL1, RGS1, RGS2, RNASE1, RNASET2, RNF130, S100A11, SAMHD1, SASH1, SAT1, SCARB2, SCIMP, SDC3, SDCBP, SDS, SECTM1, SELENOP, SERPINB6, SGK1, SHTN1, SIGLEC1, SIGLEC7, SIRPA, SLC15A3, SLC1A3, SLC31A2, SLC37A2, SLC40A1, SLC7A7, SLC8A1, SLCO2B1, SMPDL3A, SNX6, SOD2, SPI1, SPIC, SPP1, SRGN, STX11, SULT1A1, TBXAS1, TFEC, TGFBI, THEMIS2, TIMD4, TIMP2, TLR2, TLR4, TMSB10, TMSB4X, TNFAIP2, TNFRSF1B, TNFSF13B, TPP1, TREM2, TSPAN4, TTYH3, TYMP, TYROBP, UNC93B1, VAMP8, VCAM1, VMO1, VSIG4, WWP1, ZEB2, ZFYVE16

Column: mmc5.xlsx-Table_S4-Unnamed_8
Genes (286): ACTG1, ACY3, ADA, ADSL, AHCY, AIF1, AKR1A1, AKR7A2, ANGPT1, ANKRD28, ANP32B, APEX1, AREG, ARMH1, ATIC, ATP5F1A, ATP5F1B, ATP5F1C, ATP5MC1, ATP5MC2, ATP5MC3, AVP, BAALC, BCAT1, BCL11A, BTF3, BZW2, C1QBP, C1QTNF4, CALR, CAT, CCNG1, CCT2, CCT7, CCT8, CD34, CD82, CD99, CDCA7, CDCA7L, CDK2AP1, CDK4, CDK6, CDT1, CHCHD2, CLEC11A, CLNS1A, CNTRL, COX5A, CPXM1, CSF3R, CXXC5, CYTL1, DARS1, DCTPP1, DHFR, DIPK1B, DKC1, DNMT1, DUT, EBPL, EEF1A1, EEF1B2, EEF1G, EEF2, EIF2AK2, EIF3E, EIF3L, EIF4A1, EIF4EBP1, EIF5A, ENO1, ERH, ESD, ETV6, FABP5, FAM216A, FBL, FEN1, FKBP4, FLT3, FXYD5, GAPDH, GGCT, GINS2, GNA15, GNAI1, GSTP1, GTF3A, GYPC, H2AZ1, H2AZ2, H3C2, H4C3, HADH, HELLS, HINT1, HMGA1, HMGB1, HMGN1, HMGN2, HNRNPA1, HNRNPC, HOPX, HOXA9, HPRT1, HSH2D, HSP90AB1, HSPD1, ICAM3, IDH2, IFI44L, IFI6, IGLL1, ILF2, IMPDH2, INKA1, IQGAP2, ITGA4, KHDRBS1, LAGE3, LAIR1, LAPTM4B, LAT2, LDHA, LDHB, LMNB1, LSM2, LSM4, LSM5, LSM7, LYL1, MACROH2A1, MAP1A, MAP7, MAPKAPK3, MAZ, MBOAT7, MCM2, MCM3, MCM4, MCM5, MCM6, MCM7, MDH2, MIF, MLLT3, MPO, MRPL11, MRPL12, MRPL16, MRPL3, MRPL37, MRPL57, MRPS18B, MSH6, MSI2, MTHFD1, MX1, MYB, MYC, MYCN, MYL6B, MZB1, MZT2B, NACA, NAP1L1, NASP, NDUFS3, NFE2, NHP2, NME1, NME2, NME4, NOB1, NONO, NPM1, NPR3, NREP, NRIP1, NUCB2, NUCLEOLIN, NUDT1, NUDT8, OLA1, PA2G4, PAFAH1B3, PAICS, PARP1, PCBP2, PCLAF, PCNA, PDE7A, PGD, PHB1, PHB2, PHGDH, PKM, PLAC8, PM20D2, POLD2, PPIA, PPP1R14B, PRAM1, PRDX1, PRDX6, PRKDC, PROM1, PRPF19, PRSS2, PRSS57, PSIP1, PSMA2, PSMA6, PSME1, PTMA, RACK1, RAN, RANBP1, RBBP4, RBBP7, RBM3, RBMX, RNASEH2B, RPA3, RSL1D1, RTRAF, RUNX1, RUVBL2, SCCPDH, SELENOH, SELL, SEPTIN6, SERBP1, SERPINB1, SET, SLC25A3, SLC25A5, SLC39A3, SMARCC1, SMIM24, SNRPA, SNRPB, SNRPD1, SNRPD2, SNRPE, SNRPF, SOCS2, SOX4, SPINK2, SPINT2, SPN, SPNS3, SRM, SRP72, SRSF9, SSBP1, STAT5A, STMN1, SUMO2, SYNC, SYNCRIP, SYPL1, TAF1D, TALDO1, TAOK3, TASL, TFDP2, TIMM13, TK1, TKT, TM7SF3, TRIM28, TUBA1B, TUBB, TUFM, TYMS, UHRF1, UNG, UQCRH, VAMP8, YBX1, YWHAE, ZMIZ1, ZNF22, ZNRF1

Column: mmc5.xlsx-Table_S4-Unnamed_9
Genes (244): ADISSP, AFF2, AGTRAP, AIF1, ANXA3, APEX1, ARL2, ARMH1, ASRGL1, ATP5F1A, ATP5F1E, ATP5MC1, ATP5MC2, ATP5MG, ATP8B4, AZU1, BLOC1S1, BPI, BRCA1, BRI3BP, BTF3, C1QTNF4, C21orf58, CD302, CDA, CDC25A, CDCA7, CDCA7L, CDT1, CEACAM4, CEBPA, CEBPD, CEBPE, CENPW, CFD, CHCHD2, CITED4, CLDN10, CLEC11A, CLEC12A, CLEC5A, CLMB, CNIH4, CNPY3, COMMD6, CORO2A, COX4I1, COX5A, COX5B, COX6B1, COX7A2, COX7C, COX8A, CRYGD, CSF3R, CST7, CSTA, CTSG, CYBA, DACH1, DDT, DEFA3, DEFA4, DEK, DENND10, DMXL2, DPM3, DUT, EAF2, EEF1B2, EEF1D, EEF1G, EIF3K, EIF4EBP1, ELANE, ELOB, EMB, ENO1, ERLIN1, FABP5, FAU, FTL, FUT4, FXYD5, GABARAP, GAPDH, GFI1, GINS2, GNG5, GPR160, GSTP1, H1-4, H2AZ1, H2AZ2, H3-3A, H3C2, H4C3, HINT1, HMGA1, HMGB1, HMGB2, HMGN2, HRH2, HSBP1, IGLL1, IL17RA, IRAK3, KBTBD11, KCNAB2, LAIR1, LAMTOR4, LPCAT2, LRMDA, LSM7, LST1, LYL1, LYST, LYZ, MAPKAPK3, MCM2, MCM4, MGST1, MIF, MLC1, MLEC, MNDA, MPO, MRPL12, MRPL23, MS4A3, MSRB2, MTDH, MYB, MZT2A, MZT2B, NAA38, NAALADL1, NACA, NDUFA11, NDUFAF8, NDUFB11, NDUFB2, NDUFB9, NDUFS5, NENF, NFE2, NME2, NME4, NOCT, NPW, NT5C2, NUCB2, NUDT1, OAZ1, P4HB, PA2G4, PABPC1, PCBP3, PCLAF, PDIA6, PFN1, PGD, PGLS, PLAC8, PLPPR3, PPIA, PPIB, PRAM1, PROK2, PRSS57, PRTN3, PTMA, PTPN7, PYCARD, QTGAL, RAB32, RAB44, RACK1, RASGRP2, RETN, RFLNB, RGL4, RNASE2, RNASE3, RNASEH2C, RNASEK, ROMO1, S100A11, S100A8, S100A9, S100P, SEC61B, SELENOH, SERF2, SERP1, SERPINB1, SERPINB10, SERPINB8, SLC22A15, SLC2A5, SLC75A1, SLPI, SMIM24, SNRPD1, SNRPD2, SNRPF, SPI1, SPINK2, SPNS3, SRGN, SSR4, STMN1, STXBP2, SYK, SYNGR1, TALDO1, TASL, TENT5A, TESC, TESMIN, TFEC, TKT, TMA7, TMEM258, TNFSF13, TNFSF13B, TOMM6, TOMM7, TOP1MT, TPT1, TRAPPC5, TSPO, TSPOAP1, TXN, TYMS, TYROBP, UBA52, UHRF1, UPK3BL1, UQCR10, UQCR11, UQCRH, UQCRQ, VAMP8

Column: mmc5.xlsx-Table_S4-Unnamed_10
Genes (293): ABCC4, ABHD16A, ABHD4, ACRBP, ACTB, ACTN1, AKAP19, ALDOA, ALOX12, ANGPT1, ANO6, ANP32B, ARHGAP18, ARHGAP6, ARL8B, ARPC1B, ATP2A3, ATP6V0A2, BEX3, BIN2, BMP2K, C19orf33, C1QBP, CA2, CALM3, CAMK1, CAPN1, CAPZA2, CAPZB, CARD19, CASP3, CAVIN2, CCND3, CCT5, CD226, CD36, CD84, CD9, CDC20, CDK2AP1, CDKN2D, CKB, CLEC1B, CLIC1, CLU, CMAS, CMIP, CMTM5, CMTM6, CNST, COL24A1, CORO1C, CTDSPL, CTSA, CXCL2, CXCL3, CYB5R3, DAAM1, DAD1, DGKD, DNAJB6, DNM3, DOK6, DTD1, EHD3, EIF2AK1, EIF5A, ELOVL7, ENO1, ESAM, ETFA, F13A1, F2R, FADS1, FADS2, FAM110A, FCGR2A, FERMT3, FHL2, FLNA, FRMD4B, GAPDH, GAS2L1, GATA1, GATA2, GFI1B, GINS2, GMPR, GNAQ, GNG11, GP1BA, GP1BB, GP6, GP9, GPX4, GRAP2, GSN, GSTO1, GUCY1B1, H2AC6, H2AZ1, H2BC11, H3-3A, H3C10, HBD, HHEX, HMGA1, HMGN1, HMGN2, HPSE, ICAM2, ILK, INAFM2, INKA1, ISCA1, ITGA2B, ITGA6, ITGB3, KALRN, KIF2A, LAMTOR1, LAPTM4B, LAT, LDHA, LDHB, LEPROT, LGALS12, LGALSL, LIMS1, LRP12, LRRC8B, LTBP1, LY6G6F, LYL1, MACIR, MAP3K7CL, MAX, MCM4, MCUR1, MED12L, MEF2C, MEIS1, MFSD1, MFSD2B, MGAT4B, MGLL, MMD, MMRN1, MOB1B, MPIG6B, MPL, MPP1, MTPN, MTURN, MYLK, NAA38, NAP1L1, NCOA4, NDUFAF3, NDUFB9, NENF, NEXN, NFE2, NME1, NME4, NRGN, NRIP1, NT5C3A, NT5M, OAZ1, ODC1, OSBP2, OST4, P2RX1, PARVB, PBX1, PCLAF, PDE5A, PDLIM1, PDLIM7, PECAM1, PF4, PF4V1, PFN1, PGRMC1, PIP4P2, PKM, PLA2G12A, PLEK, PLEKHF2, PPBP, PPIF, PPP1R14A, PRKAR2B, PSMD6, PSTPIP2, PTCRA, PTGS1, PTPN18, PTTG1, PYCR2, R3HDM4, RAB11A, RAB27B, RAB32, RAB8A, RAN, RAP1B, RASGRP2, RBPMS2, RDH11, RGS10, RGS18, RIOK3, RNF130, RRM2, RSU1, RTN4, RUFY1, SELP, SEPTIN5, SERPINB1, SERPINB6, SET, SH3BGRL3, SLC24A3, SLC2A3, SLC37A1, SLC39A3, SLC39A4, SLC44A1, SMIM1, SMIM3, SNCA, SNRPD1, SOS1, SPINT2, SPX, SSX2IP, ST8SIA6, STOM, STON2, STXBP2, STXBP5, TAGLN2, TAL1, TALDO1, TBXAS1, TGFB1, TGFB1I1, THBS1, THUMPD1, TLN1, TMBIM1, TMEM40, TMSB4X, TPI1, TPM1, TPM3, TPM4, TPRKB, TPST2, TREML1, TRIM24, TRIM58, TSC22D1, TSPAN32, TSPAN33, TTC7B, TUBA1B, TUBA1C, TUBA4A, TUBA8, TUBB1, TYMS, UBAC1, UBE2C, UBL4A, UQCRH, UROD, VASP, VCL, VDAC3, WDR1, WRNIP1, XK, XRCC2, YIF1B, YWHAE, YWHAH, ZMYND8, ZNF185, ZYX

Column: mmc5.xlsx-Table_S4-Unnamed_11
Genes (288): AHCY, ALYREF, ANP32B, APEX1, ARL2, ATIC, ATP5F1A, ATP5F1B, ATP5MC1, ATP5MC2, ATP5MC3, ATP5MJ, ATP5PO, ATP6V0A2, BANF1, BMP2K, BTF3, BZW2, C1QBP, CAT, CBX3, CCNB1, CCNG1, CCT2, CCT3, CCT4, CCT5, CCT6A, CCT7, CCT8, CD82, CDCA7, CDK2AP1, CDK4, CDK6, CDT1, CENPF, CENPU, CENPW, CHCHD2, CKS1B, CKS2, CLNS1A, CNRIP1, COX5A, CPA3, CPXM1, CTNNBL1, CXCL2, CXCL3, CYC1, CYTL1, DAZAP1, DCTPP1, DEK, DKC1, DNAJC9, DNMT1, DTD1, DUT, EBNA1BP2, EBPL, EEF1B2, EEF1G, EEF2, EIF2AK1, EIF3A, EIF3E, EIF3L, EIF3M, EIF4A1, EIF4EBP1, EIF5A, EMID1, ENO1, EPX, EREG, FABP5, FADS2, FAM117A, FAM178B, FANCI, FARSA, FBL, FBXO7, FCER1A, FEN1, FKBP4, GAPDH, GATA1, GATA2, GGCT, GINS2, GMNN, GNA15, GSE1, H1-5, H2AC11, H2AC13, H2AC14, H2AZ1, H2AZ2, H3C2, H3C4, H4C3, HADH, HDAC2, HDC, HELLS, HINT1, HLTF, HMGA1, HMGB1, HMGB2, HMGN1, HMGN2, HNRNPA1, HNRNPAB, HNRNPC, HNRNPD, HNRNPF, HNRNPR, HPGDS, HPRT1, HSP90AB1, HSPD1, IDH2, ILF2, IMPDH2, ITGA2B, ITGA4, KLF1, KPNB1, LAMTOR1, LAPTM4B, LDHA, LDHB, LMNB1, LMO4, LSM2, LSM4, LSM5, LSM7, LYL1, MACROH2A1, MAD2L1, MAZ, MCM2, MCM3, MCM4, MCM5, MCM7, MDH2, MIF, MINPP1, MKI67, MRPL12, MRPL3, MRPL37, MRPL4, MRPL52, MRPS34, MS4A3, MTHFD1, MYB, MYC, MYCN, MZT2A, NAA38, NASP, NCF4, NDUFB6, NDUFB9, NDUFS3, NFE2, NHP2, NIPSNAP3A, NME1, NME2, NME4, NOLC1, NONO, NPM1, NPM3, NUCB2, NUCKS1, NUCLEOLIN, OLA1, PA2G4, PABPN1, PAFAH1B3, PAICS, PCBP2, PCLAF, PCNA, PDZD8, PGD, PHB2, PIM1, POLD2, PPIA, PPIH, PRDX3, PRG2, PRKAR2B, PRKDC, PRMT1, PRPF19, PRSS57, PSIP1, PSMG1, PTMA, PTTG1, PYURF, RACK1, RAN, RANBP1, RBBP4, RBM3, RCC2, RNASE2, RNF130, RPA3, RRM1, RSL1D1, RUVBL2, SELENOH, SERBP1, SERPINB1, SERPINB6, SET, SLC25A5, SLC39A3, SMARCC1, SMC2, SMIM24, SNRPA, SNRPB, SNRPC, SNRPD1, SNRPD2, SNRPE, SNRPF, SNRPG, SOX4, SPINT2, SPN, SRI, SRM, SRSF3, SRSF9, SSB, SSBP1, SSRP1, ST8SIA6, STAT5A, STMN1, STOML2, STXBP5, SUPT16H, SYNC, TALDO1, TESPA1, TIMM13, TK1, TKT, TM7SF3, TMPO, TOMM40, TOP2A, TPI1, TPX2, TRIM28, TUBA1B, TUBB, TUFM, TXN, TYMS, UBE2C, UBE2T, UNG, UQCRH, UROD, YARS1, YBX1, ZMYND8, ZNRF1, ZWINT

Column: mmc5.xlsx-Table_S4-Unnamed_12
Genes (271): ACSS1, ADA, ADPRM, AEBP1, AFF1, AFF3, AHDC1, AKAP12, ALDH5A1, ANKRD10, AP1B1, APBB1IP, ARHGAP27, ARHGDIB, ARHGEF7, ARMH1, ARPP21, ATP1B3, ATP6V1G1, ATP8A1, BACH2, BAHCC1, BANK1, BAZ2A, BBX, BCAS4, BCL11A, BCL7A, BCR, BLNK, BTBD3, CALHM6, CASD1, CCND3, CD24, CD34, CD37, CD38, CD53, CD72, CD74, CD79A, CD79B, CD9, CD99, CDCA7L, CDK13, CDK19, CDK6, CDK9, CEP135, CIAO3, CIITA, CLEC20A, CLN8, CMTM7, CMTM8, CSGALNACT1, CSNK1E, CYBC1, CYFIP2, DCK, DDX17, DEPP1, DIPK1B, DNTT, DOK3, DTX1, DUSP26, E2F5, EBF1, EDEM1, ELK3, ENTPD4, EPC1, ERG, ERGIC1, ERO1B, EZR, F2RL3, FADS3, FAM241A, FCRL1, FHIT, FLI1, FOXO1, FOXP1, FPGS, GAB1, GAB2, GABPB1, GADD45A, GALNT7, GBP4, GLRX, GMFG, GNG7, GPSM1, GRK2, H1-10, H1-2, H1-3, H2AC6, H2BC12, HLA-DMA, HLA-DRA, HMCES, HMGN1, HPS4, IGLL1, IKZF1, INO80, INPP5D, ISG20, ITPR1, JMJD1C, JUP, KHDRBS3, KLHL24, LAIR1, LAPTM5, LAT2, LCN6, LDLRAD4, LEF1, LHPP, LILRA2, LIMD2, LMF1, LRIG1, LUC7L3, MAP1LC3B, MCTP2, MDM2, MDM4, MEF2A, MEF2C, MICU2, MLXIP, MME, MPP1, MSI2, MT1X, MTF2, MYB, MYL6B, MYO18A, MZB1, NEIL1, NGLY1, NIBAN3, NPPC, NR3C1, NRIP1, NRM, NT5C2, OFD1, ORAI3, P2RX1, P2RX5, P2RY14, P4HA2, PABPN1, PAG1, PAIP2, PAX5, PFKL, PHACTR1, PIAS1, PIK3AP1, PKD2, PKN2, PLIN3, PMAIP1, PNISR, PNPLA7, POLA2, POU2AF1, PPP1R14B, PPP1R18, PPP2R3B, PPP3CC, PRKCB, PRKX, PSD3, PSMA6, PTP4A2, PTPRE, QRSL1, RAB37, RAG1, RAG2, RASD1, RASGRP2, RB1, RCAN1, RCSD1, RETREG1, REXO2, RIC1, RIMKLB, RNASEH2B, RUBCN, RUBCNL, RUFY3, S1PR4, SCHIP1, SCMH1, SEC63, SELENOF, SEPTIN9, SESN1, SH2D3C, SH3TC1, SIAH2, SINHCAF, SLC38A1, SLC44A1, SLC9A7, SMAD1, SMAD4, SMARCA4, SMARCD2, SMIM3, SNX2, SOCS2, SOX4, SPINT2, SPPL2B, SSBP2, STK24, SUSD3, SYK, SYNE3, SYNGR1, SYVN1, TAPT1, TCF3, TCF4, TERF2, TIA1, TKT, TLE1, TLE4, TMEM131L, TMEM243, TMEM263, TMLHE, TOP2B, TP53INP1, TRABD, TRAM1, TSC22D4, TSPAN14, TTC7A, UBE2J1, UTRN, VDAC1, VPREB1, VPREB3, WASF2, WASHC4, XBP1, YBX3, YPEL3, YWHAQ, ZCCHC7, ZEB2, ZMIZ1, ZNF107, ZNF22
